Source: Rummagene, which extracts columns of genes from supplementary tables. Genes are given as human symbols even where the study used another organism, and not in the table's order.

Genes (34): ASXL1, PTPN11, U2AF1, NF1, BRAF, ETV6, NRAS, GATA2, CEBPA, ZRSR2, TET2, FLT3, SF3B1, RUNX1, IDH1, NPM1, DNMT3A, CALR, STAG2, CSF3R, WT1, TP53, SRSF2, DDX41, SETBP1, KRAS, BCOR, CBL, IDH2, KIT, PHF6, SF3B2, ANKRD26, EZH2
Column: 508_2024_Article_2463.nxml-Table_1-Gene_gene_group

Paper: PMC12370787
